Source: Rummagene, which extracts columns of genes from supplementary tables. Genes are given as human symbols even where the study used another organism, and not in the table's order.

Genes (209): ATM PIN1 IL6 MASP2 CD81 BST1 ITCH CD19 SSX1 DEFB1 CD53 IL12RB2 HLA-E COL3A1 IL22 MASP1 TNFRSF9 ROPN1 TAB1 PYCARD ULBP2 CTCFL NEFL CDH5 PRKCD CD70 PLAUR CXCR6 BCL2 FCGR1A TNFRSF4 SH2B2 MBL2 TAPBP MAGEB2 CHUK TFEB ANP32B IKBKG C1R PLA2G6 CCL22 CKLF HMGB1 IL7R TNFRSF11A CFI SH2D1B FUT7 MAPK8 FOXP3 IFNA17 AIRE IFI16 MIF C3AR1 IL1R1 BCL10 IGF2R PRAME C9 SBNO2 IFNA2 DUSP4 IL5 TICAM1 CCL26 CD8B FN1 TLR9 NRP1 FUT5 KLRF1 IFNA7 IL1RAPL2 TIGIT IL32 APP TLR10 HLA-DOB CEBPB CDKN1A MAPK11 CD79B CD5 MAGEC2 ILF3 IL3RA CX3CL1 KIR3DL1 LTA MS4A1 MAPK14 CTLA4 CCL25 IL9 CFP CASP1 CD276 TIRAP BCL6 REPS1 NFKB1 CD22 CD1B SEMG1 CLU CD99 PDGFRB EP300 IL12B CT45A1 IFITM1 C3 STAT1 CD33 TNFRSF17 C8A TNFSF15 MAGEA4 MEFV IL13 HLA-DPA1 SMAD2 ECSIT NOD1 CCR9 IFNG STAT5B AICDA IL25 MPPED1 CD160 ITGA5 SELPLG SYCP1 CD86 TNFRSF1B USP9Y DDX43 CRP HLA-G TNFRSF12A HLA-A CD244 BIRC5 MAGEA12 IL6R CD200 PSMD7 THY1 IL21R IFNL2 CCR4 PAX5 CEACAM1 IFNAR2 IL22RA2 RORC CTAGE1 C1S MYD88 BCL2L1 IL17RA GPI RAG1 PSMB7 CAMP C4BPA CEACAM6 TNFRSF10B IL2 CYLD GTF3C1 CASP3 LAMP3 TNFRSF13B EPCAM PTPRC IKBKE MAPK1 SMPD3 CD37 IFI35 UBC MAP2K1 LRP1 RUNX1 TNFSF8 ICOSLG FEZ1 ARG1 SLAMF1 JAK2 IL22RA1 IRF3 SH2D1A ELANE CCL27 ENG CD38 PRM1 TMEFF2 KIR3DL3 ATG7 TP53 PTGDR2 CCL17 DPP4
Column: HEM3-8-e84-s001.docx-2-Genes

Paper: PMC11145947
